Paper: PMC5830977 (part 2 of 2)
Gene lists read by software from the paper's tables and supplementary files (Rummagene). Names were converted to human gene symbols, whatever the organism studied; row order is not kept.

Column: mmc2.xls-WT-MUT_only_paired_annotated-Ensembl_Gene_ID
Genes (446): AACS, ABAT, ABCC8, ADAM12, ADAMTS12, ADCYAP1R1, ADM2, ADRA1A, ADRA1D, AGBL4, AKNA, ALCAM, ALDH1B1, ALG10B, ALKBH3, AMOT, ANKRD1, ANKRD40, ANXA2, ANXA3, ANXA6, APAF1, APOH, APP, ARHGAP22, ARHGEF3, ARID5B, ARPP21, ASCL1, ASIC2, ASIC4, ATP1B1, ATP7B, ATRNL1, B2M, B3GALT1, B3GAT2, BAALC, BACH1, BLCAP, BRF2, BRINP1, C11orf87, C3orf70, C5orf63, C6orf62, CADM2, CADPS, CALCR, CARF, CARMIL1, CAVIN4, CBLN2, CBR1, CC2D2A, CCND2, CDH2, CDH24, CDH7, CDH8, CELF2, CELF4, CETN2, CHL1, CHODL, CHRM2, CHSY3, CILP2, CLMP, CNGA3, CNGB1, CNN2, CNTN5, CNTNAP4, CNTNAP5, COL17A1, COLGALT2, COMT, CPNE3, CRABP1, CRIM1, CRTAC1, CSMD2, CTNNA3, CTSF, CYB5R4, CYGB, DAB1, DACH2, DACT1, DACT2, DGKK, DGLUCY, DMRT3, DNAJC15, DOCK5, DRGX, DSCAM, DSEL, DSG2, DSP, DUSP4, EBF3, EFCAB13, EGFR, ELAVL4, ELMO1, EPB41L4A, EPHA3, EPHA4, EPPK1, FABP3, FAM13C, FAM221A, FAM50B, FAT4, FBXW7, FGD3, FGF10, FGF13, FGF2, FGF7, FGGY, FIGN, FLRT2, FMN1, FNDC3B, FRAS1, FRMPD4, FSTL4, GAB1, GAL3ST4, GALNT17, GALNT18, GAS2L3, GASK1B, GBX2, GCNT4, GDNF, GFRA1, GJA1, GPC3, GPR149, GRIK2, GRIK3, GRIN2A, GRK3, GSTO2, H1-0, H3C1, H4C2, H4C3, HCRTR2, HDHD2, HEPH, HIBCH, HLA-B, HLF, HLTF, HOXA5, HOXB3, HOXB7, HOXD1, HRH1, HS3ST5, HS6ST3, HSPA1A, HSPA1L, HSPG2, HTR2A, HTR3A, HYDIN, IFI16, IGFBP5, IGSF8, IL13RA1, IL1RAPL1, INSIG1, IRX3, ISLR2, JUN, KCNAB1, KCND2, KCNH7, KCNIP1, KCNIP4, KCNK9, KCTD7, KIFC3, KLHL1, KLHL4, KRT8, LAYN, LCP1, LGI2, LGI3, LHX4, LIFR, LINGO2, LMO3, LOXL1, LPCAT2, LRATD1, LRFN2, LRFN5, LRRN1, LRRTM3, LRRTM4, LUZP2, LYPD1, MAB21L1, MAB21L2, MAFA, MAFB, MAGEH1, MAP2K6, MARCHF3, MEGF11, MEIS2, MFAP3L, MGAT5, MKX, MMEL1, MTHFD2, MTURN, MVP, MXRA5, MYSM1, NAT16, NDST3, NELL1, NELL2, NEUROD4, NFIC, NGEF, NHLH2, NIPAL3, NKX6-2, NMU, NNAT, NOVA1, NPNT, NPTX1, NR2F1, NR3C1, NRDE2, NRN1, NTRK2, NTS, NXPH1, NXPH2, NXPH4, ONECUT3, OPCML, OSMR, OXCT1, PAG1, PARM1, PBX3, PCDH10, PCDH17, PCDH18, PCDH19, PCDH7, PCDH9, PCDHA10, PCDHA12, PCDHA2, PCDHA3, PCDHA4, PCDHA5, PCDHA6, PCDHA8, PCDHAC1, PCDHB10, PCDHB15, PCDHB2, PCDHB3, PCDHB4, PCDHB5, PCDHB6, PCDHGA10, PCDHGA8, PCDHGB4, PCDHGB5, PCDHGB6, PCDHGB7, PCP4, PCSK1, PDE1C, PDE4B, PDE5A, PEF1, PENK, PHLDA1, PIEZO2, PLAGL1, PLCD1, PLCXD1, PLD5, PLEKHG1, PLEKHG3, PMEL, PMFBP1, PNPO, PPP1R1C, PPP2R2C, PRICKLE1, PRR11, PSPC1, PTGER3, PTPRU, QNG1, RANBP17, RASGEF1B, RBMS3, REEP3, RFTN1, RGMA, RGMB, RHOU, RIGI, RIMKLB, RNF152, RPH3A, RPS6KA2, RSPO2, RUNX1T1, RWDD2B, RYR3, SALL3, SCHIP1, SCN7A, SCRG1, SCRN3, SDR42E1, SEMA3A, SEMA3E, SEMA4D, SERPINF1, SERPINI1, SERTM2, SETD1B, SEZ6, SH2B3, SH3KBP1, SHISA6, SHISAL2B, SIAH3, SLC12A6, SLC17A6, SLC17A8, SLC35E2B, SLC35F2, SLC44A5, SLC46A1, SLC4A10, SLC7A14, SLCO1A2, SLITRK1, SLITRK2, SMOC2, SMPD3, SNCA, SOX14, SOX4, SPINK5, SPOCK1, SPON1, SPOPL, SPTB, SRBD1, ST8SIA1, STAC, STK32A, SUCNR1, SULF1, SULF2, SV2A, SVIL, SYT1, SYT2, SYT4, SYTL5, TAF15, TAF5, TAF7, TAFA2, TARBP1, TBX20, TCERG1L, TENM1, TENM2, TG, TH, TMCC3, TMX4, TNR, TOMM20, TP53I3, TRNAU1AP, TRPM3, TSPYL5, TUBA1C, TXNRD2, UACA, UNC5A, UNC5D, UPF3B, VSTM4, WDR49, ZBTB12, ZBTB38, ZDBF2, ZEB2, ZFP3, ZMAT4, ZNF124, ZNF132, ZNF184, ZNF229, ZNF267, ZNF285, ZNF300, ZNF439, ZNF454, ZNF502, ZNF528, ZNF559, ZNF562, ZNF568, ZNF572, ZNF578, ZNF585B, ZNF595, ZNF596, ZNF597, ZNF608, ZNF667, ZNF703, ZNF714, ZNF804B, ZNF829, ZNF835, ZNF880, ZNG1C

Column: mmc2.xls-WT-MUT_only_paired_annotated-Official_Gene_Name
Genes (445): AACS, ABAT, ABCC8, ADAM12, ADAMTS12, ADCYAP1R1, ADM2, ADRA1A, ADRA1D, AGBL4, AKNA, ALCAM, ALDH1B1, ALG10B, ALKBH3, AMOT, ANKRD1, ANKRD40, ANXA2, ANXA3, ANXA6, APAF1, APOH, APP, ARHGAP22, ARHGEF3, ARID5B, ARPP21, ASCL1, ASIC2, ASIC4, ATP1B1, ATP7B, ATRNL1, B2M, B3GALT1, B3GAT2, BAALC, BACH1, BLCAP, BRF2, BRINP1, C11orf87, C3orf70, C5orf63, C6orf62, CADM2, CADPS, CALCR, CARF, CARMIL1, CAVIN4, CBLN2, CBR1, CC2D2A, CCND2, CDH2, CDH24, CDH7, CDH8, CELF2, CELF4, CETN2, CHL1, CHODL, CHRM2, CHSY3, CILP2, CLMP, CNGA3, CNGB1, CNN2, CNTN5, CNTNAP4, CNTNAP5, COL17A1, COLGALT2, COMT, CPNE3, CRABP1, CRIM1, CRTAC1, CSMD2, CTNNA3, CTSF, CYB5R4, CYGB, DAB1, DACH2, DACT1, DACT2, DGKK, DGLUCY, DMRT3, DNAJC15, DOCK5, DRGX, DSCAM, DSEL, DSG2, DSP, DUSP4, EBF3, EFCAB13, EGFR, ELAVL4, ELMO1, EPB41L4A, EPHA3, EPHA4, EPPK1, FABP3, FAM13C, FAM221A, FAM50B, FAT4, FBXW7, FGD3, FGF10, FGF13, FGF2, FGF7, FGGY, FIGN, FLRT2, FMN1, FNDC3B, FRAS1, FRMPD4, FSTL4, GAB1, GAL3ST4, GALNT17, GALNT18, GAS2L3, GASK1B, GBX2, GCNT4, GDNF, GFRA1, GJA1, GPC3, GPR149, GRIK2, GRIK3, GRIN2A, GRK3, GSTO2, H1-0, H3C1, H4C2, H4C3, HCRTR2, HDHD2, HEPH, HIBCH, HLA-B, HLF, HLTF, HOXA5, HOXB3, HOXB7, HOXD1, HRH1, HS3ST5, HS6ST3, HSPA1A, HSPA1L, HSPG2, HTR2A, HTR3A, HYDIN, IFI16, IGFBP5, IGSF8, IL13RA1, IL1RAPL1, INSIG1, IRX3, ISLR2, JUN, KCNAB1, KCND2, KCNH7, KCNIP1, KCNIP4, KCNK9, KCTD7, KIFC3, KLHL1, KLHL4, KRT8, LAYN, LCP1, LGI2, LGI3, LHX4, LIFR, LINGO2, LMO3, LOXL1, LPCAT2, LRATD1, LRFN2, LRFN5, LRRN1, LRRTM3, LRRTM4, LUZP2, LYPD1, MAB21L1, MAB21L2, MAFA, MAFB, MAGEH1, MAP2K6, MARCHF3, MEGF11, MEIS2, MFAP3L, MGAT5, MKX, MMEL1, MTHFD2, MTURN, MVP, MXRA5, MYSM1, NAT16, NDST3, NELL1, NELL2, NEUROD4, NFIC, NGEF, NHLH2, NIPAL3, NKX6-2, NMU, NNAT, NOVA1, NPNT, NPTX1, NR2F1, NR3C1, NRDE2, NRN1, NTRK2, NTS, NXPH1, NXPH2, NXPH4, ONECUT3, OPCML, OSMR, OXCT1, PAG1, PARM1, PBX3, PCDH10, PCDH17, PCDH18, PCDH19, PCDH7, PCDH9, PCDHA10, PCDHA12, PCDHA2, PCDHA3, PCDHA4, PCDHA5, PCDHA6, PCDHA8, PCDHAC1, PCDHB10, PCDHB15, PCDHB2, PCDHB3, PCDHB4, PCDHB5, PCDHB6, PCDHGA10, PCDHGA8, PCDHGB4, PCDHGB5, PCDHGB6, PCDHGB7, PCP4, PCSK1, PDE1C, PDE4B, PDE5A, PEF1, PENK, PHLDA1, PIEZO2, PLAGL1, PLCD1, PLCXD1, PLD5, PLEKHG1, PLEKHG3, PMEL, PMFBP1, PNPO, PPP1R1C, PPP2R2C, PRICKLE1, PRR11, PSPC1, PTGER3, PTPRU, QNG1, RANBP17, RASGEF1B, RBMS3, REEP3, RFTN1, RGMA, RGMB, RHOU, RIGI, RIMKLB, RNF152, RPH3A, RPS6KA2, RSPO2, RUNX1T1, RWDD2B, RYR3, SALL3, SCHIP1, SCN7A, SCRG1, SCRN3, SDR42E1, SEMA3A, SEMA3E, SEMA4D, SERPINF1, SERPINI1, SERTM2, SETD1B, SEZ6, SH2B3, SH3KBP1, SHISA6, SHISAL2B, SIAH3, SLC12A6, SLC17A6, SLC17A8, SLC35E2B, SLC35F2, SLC44A5, SLC46A1, SLC4A10, SLC7A14, SLCO1A2, SLITRK1, SLITRK2, SMOC2, SMPD3, SNCA, SOX14, SOX4, SPINK5, SPOCK1, SPON1, SPOPL, SPTB, SRBD1, ST8SIA1, STAC, STK32A, SUCNR1, SULF1, SULF2, SV2A, SVIL, SYT1, SYT2, SYT4, SYTL5, TAF15, TAF5, TAF7, TAFA2, TARBP1, TBX20, TCERG1L, TENM1, TENM2, TG, TH, TMCC3, TMX4, TNR, TOMM20, TP53I3, TRNAU1AP, TRPM3, TSPYL5, TUBA1C, TXNRD2, UACA, UNC5A, UNC5D, UPF3B, VSTM4, WDR49, ZBTB12, ZBTB38, ZDBF2, ZEB2, ZFP3, ZMAT4, ZNF124, ZNF132, ZNF184, ZNF229, ZNF267, ZNF285, ZNF300, ZNF439, ZNF454, ZNF502, ZNF528, ZNF559, ZNF562, ZNF568, ZNF572, ZNF578, ZNF585B, ZNF595, ZNF596, ZNF597, ZNF608, ZNF667, ZNF703, ZNF714, ZNF804B, ZNF829, ZNF835, ZNF880

Column: mmc3.xlsx-venn_result22829_txt-Genes
Caption: 2016. Eight mRNAs upregulated in FUSP525L MNs were also miR-375 predicted targets (Figure 5A; **Table S3**)  Table S3. Targets of Differentially Expressed miRNAs, Related to Figure 5
Genes (555): AACS, ABCC8, ABI2, ABRAXAS2, ACSL3, ADAMTS12, ADARB2, ADAT2, ADCYAP1, ADCYAP1R1, ADD3, ADGRG1, ADGRL1, ADIPOR2, ADRA1A, AEBP2, AGBL4, AGPS, AHR, AK6, AKAP1, AKIRIN1, ALG10B, AMOT, ANGEL2, ANKRD40, ANXA3, AP1AR, AP1S1, AP5M1, APOL2, APP, ARAP2, ARHGAP22, ARHGAP35, ARHGEF12, ARHGEF3, ARL4C, ARPP21, ASCL1, ASIC2, ASIC4, ATG14, ATG2B, ATP1B1, ATXN1, ATXN7, ATXN7L1, B3GAT2, BACH2, BBOF1, BCORL1, BMPR2, BNC2, BRF2, BTBD3, C19orf44, C1QBP, C3orf38, C5orf63, CADM1, CAST, CASZ1, CBR1, CBX2, CCDC117, CCDC171, CCDC39, CCND2, CDC37L1, CDH20, CDH24, CDH7, CDIN1, CDK5R1, CELF2, CELF4, CEMIP, CEP41, CEPT1, CETN2, CHD7, CHL1, CHSY1, CIP2A, CIRBP, CLMP, CNGA3, CNGB1, CNIH4, COL17A1, COL4A4, COMT, CORO2A, CPPED1, CRABP1, CREBZF, CRTAC1, CSNK2A1, CSRNP2, CTBP2, CTNNA3, CYB5B, CYP7B1, DACH1, DACT1, DESI1, DIAPH2, DIP2C, DLG3, DMRT3, DNAJC16, DOCK5, DOK5, DPY19L3, DRGX, DSCAM, DSG2, DST, DUSP4, EBF3, EFCAB13, EGFR, EHMT1, EIF1, EIF3H, EIF4G3, EIF4H, ELAVL2, ELAVL3, ELAVL4, ELK4, ELMO1, EMC3, ENAH, EPB41L2, EPB41L4A, EPHA3, EPHA4, EPPK1, ERBB2, ERC1, EXT2, FABP3, FAM168B, FAM50B, FBXL15, FGD5, FKBP5, FLG2, FLRT2, FMC1-LUC7L2, FOXF1, FRMPD4, FRRS1, FSIP2, FSTL4, FZD4, FZD8, GABRG2, GALNT15, GALNT17, GALNT18, GATA6, GATAD2A, GBX2, GCNT4, GLG1, GMFB, GOSR1, GPATCH2L, GPR39, GREB1L, GREM2, GRIK2, GRIK3, GRIN2B, GRM5, GSTO2, H1-0, H3C1, H3C10, H4C2, H4C3, HAS2, HERPUD1, HIVEP2, HLCS, HLF, HNF1B, HNRNPD, HOXA3, HOXA5, HOXB4, HOXB7, HOXD12, HS3ST2, HS3ST3B1, HS3ST5, HS6ST2, HSPA1A, HSPA1L, HSPH1, HTR3A, HYDIN, IFT20, IFT74, IGF1R, IGFBP4, IGSF10, IKZF3, IKZF4, ING5, INSIG1, INSIG2, INSM1, INSR, IRX3, IRX5, ISL2, ISLR2, JAK2, JUND, KCNAB3, KCNE3, KCNIP1, KCNIP4, KCNJ3, KCNMB3, KCTD7, KIAA1549L, KIFC3, KLF12, KLF4, KLF5, KLF8, KLHL1, KLHL3, KLHL9, KLLN, KRT8, L3MBTL4, LCP1, LDHB, LDLR, LDLRAD4, LHX9, LMLN, LMO3, LPCAT2, LRAT, LRP5, LRRN1, LSM12, LUC7L2, LYSMD3, MAFA, MAGEH1, MAL2, MAMLD1, MAP3K1, MAP3K21, MAP3K8, MAPRE2, MATR3, MB21D2, MBNL1, MBNL3, MED13, MEIS1, MGAT5, MIER3, MKX, MLLT1, MOB1A, MRNIP, MSI1, MSL2, MTCL3, MTDH, MTPN, MVP, MXI1, MYO9A, NAT10, NBEA, NCBP3, NDUFB9, NELL1, NETO1, NEUROD4, NFIA, NFIX, NHLH2, NKX6-2, NLK, NMU, NNAT, NOTCH2, NOVA1, NPNT, NPTX1, NR2F1, NR3C1, NR5A2, NR6A1, NRN1, NTRK2, NTS, NUFIP2, NXPH4, ONECUT3, OPCML, ORMDL2, OTP, OTUD7B, PACSIN1, PAG1, PALS1, PAX2, PAX6, PBX3, PCDH9, PCDHA10, PCDHA5, PCDHA6, PCDHB10, PCDHB15, PCDHB5, PCDHB6, PCDHGA10, PCDHGA8, PCDHGB4, PCDHGB5, PCSK1, PDE11A, PDE3A, PDE4B, PDE4D, PDE5A, PDGFA, PDGFC, PDK1, PDK3, PDPK1, PHLDA1, PHLPP1, PIAS1, PIK3CA, PIP4P2, PIPOX, PITPNA, PKIB, PLAG1, PLAGL1, PLCXD1, PLEKHA3, PLPP3, PLXNA4, PMFBP1, POU3F1, POU4F1, POU6F2, PPARGC1B, PPP2R2C, PRDM16, PRKD1, PRP4K, PRR11, PSPC1, PTGER3, PTPN3, PTPN4, PURB, QKI, QNG1, QTMAN, RANBP17, RASD1, RASGEF1B, RASSF4, RASSF8, RBM24, RBM27, RBM47, RBM48, RBPJ, RFTN1, RGMB, RGS16, RIGI, RIMKLB, RMDN3, RNASEH2B, RNF126, RNF152, RORB, RPH3A, RPN1, RS1, RTF1, RUNX1T1, RWDD2B, RYR3, SACK1F, SALL1, SALL3, SAMTOR, SAR1A, SCHIP1, SCN2B, SDR42E1, SEMA3E, SEMA5A, SEMA6D, SENP2, SEPHS2, SERBP1, SERPINI1, SETBP1, SETD1B, SETX, SEZ6, SFXN1, SGIP1, SGMS1, SH3KBP1, SHANK3, SHB, SHOX2, SIAH3, SKI, SLC11A2, SLC16A2, SLC17A6, SLC25A12, SLC2A8, SLC31A1, SLC46A1, SLC4A4, SLC7A11, SLC7A14, SLCO1A2, SLITRK2, SMPD3, SNCA, SOCS4, SOCS5, SOX12, SOX14, SOX21, SOX6, SP1, SP8, SPAG9, SPINK5, SPOCK1, SPRY3, SRBD1, SRRM3, ST3GAL1, ST8SIA1, STAC, STARD4, STK26, STK32A, STX7, SUCNR1, SULF2, SV2A, SVIL, SYNJ2BP, SYP, SYPL2, SYT1, SYT4, SYTL3, TAF15, TAF5, TAF7, TARBP1, TBC1D9, TCEAL2, TCF12, TCF4, TEAD1, TENM2, TG, TIMM8A, TM7SF2, TMEM26, TMEM65, TNPO1, TNPO3, TP53, TP53I3, TRNAU1AP, TRPM3, TRPS1, TRPV2, TSC1, TSC22D2, TSPYL5, TXNRD2, UBA2, UBE2E2, UBE3A, UNC13A, UPF3B, USP1, USPL1, UST, VAT1L, VPS53, VRK3, VSTM2L, VSTM4, VTI1A, WDR11, WDR49, WNT8B, WWC2, XPR1, YAP1, YBX1, YWHAB, YWHAZ, YY1AP1, ZBTB20, ZDBF2, ZFHX4, ZFP3, ZFP36L2, ZFPM2, ZFYVE26, ZNF132, ZNF229, ZNF285, ZNF366, ZNF439, ZNF454, ZNF528, ZNF562, ZNF568, ZNF578, ZNF585B, ZNF596, ZNF597, ZNF608, ZNF667, ZNF703, ZNF829, ZNF835, ZRANB1, ZSCAN30
